Paper: PMC12533216 (part 5 of 5)
Source: Rummagene, which extracts columns of genes from supplementary tables. Genes are given as human symbols even where the study used another organism, and not in the table's order.

Column: 41598_2025_21595_MOESM9_ESM.xlsx-ductal-Column1_1
Genes (2096): WDR75, CTDSPL2, AP1G1, CUL2, PSPC1, CDK5RAP1, CA5B, PARVA, NEO1, DYM, SMIM8, TPP2, MPPE1, CEP164, IL15RA, COP1, CCNC, ARHGEF3, GGT7, GIGYF2, FARP2, DCAF1, STIM1, WWTR1, FOSL1, FER, WASHC2C, MAP3K4, GRK3, FBXO11, HACL1, TBC1D19, SCRN1, RASEF, RASSF8, FAM149A, NF1, UBE2W, MAP7, GAB1, MTOR, TANC2, GPR39, FMNL2, AKT3, LARP4B, ITFG1, DNAJC11, TTC23, PLEKHH2, LRRC8D, NEK6, MCM9, FNDC3B, LONRF1, AGAP1, FHIP2A, MEIS2, WDR11, GBF1, XPO7, SOAT1, MLLT3, CAPN15, KIAA1328, NCMAP, RABGEF1, EVI5, MAP4K3, CAB39, BMPR1B, FBXL4, UBE2E2, ESYT2, ZNF212, ITGA2, FAM222B, PTCD3, DCAF6, PPIL2, NFAT5, ARHGEF10L, TNKS, FAM76B, TOM1L2, BRWD1, NFIB, PIK3C3, LMBRD1, TMEM62, VNN1, SUMF1, KIAA0232, DPM2, SLC71A1, USP9X, CSNK1A1, BRF1, AGPS, TADA2A, FYRD1, SUCLG2, CNOT8, TRIM37, SAMD4B, USP36, PPP2R2D, EFL1, CFAP221, MOB1B, TBC1D23, LRRC8B, NBN, POLR3A, NUP54, PHLDB2, ATXN7, PDE3A, PPP2R5E, GK5, HMGXB4, DENND6A, USP34, CACUL1, FOXN2, SNX19, SEC16A, PER2, PLEKHA5, TACC1, NAA25, PELI1, CWF19L2, R3HCC1L, HIVEP3, FASTKD2, ANAPC7, LGR4, PISD, SHQ1, ARL15, LDLR, MAGI3, MAPK9, MTSS1, KPNA3, PPP2R1B, ZC3H3, ARFGEF3, NEBL, AVL9, FPGS, RCOR3, CLCN7, ROR1, CDRT4, FBXO3, PRKCI, USP6NL, PCED1B, PAXBP1, SPIDR, ATG4B, ABLIM1, SSH2, KIF16B, DAGLB, RUNX1, IFT88, CLN8, BANP, NAV2, GNPTAB, CPQ, ZUP1, CNTN4, USP32, LRRC28, NOL9, AGO3, NADSYN1, TGFA, TRIM2, WNT2B, ZNF121, CSNK1G1, HS6ST1, MDN1, EXOC6B, PDE7A, VPS37C, PPP6C, RRAS2, MAP3K2, ZNRF1, SLC23A2, PCSK7, VPS13C, PRDM10, ATG16L1, SGCE, FYN, ANKAR, OSBPL10, PPP6R3, FYCO1, RPS6KA2, TCF25, AGK, KHNYN, MAPK1, ZNF678, BRD1, KMT2A, GPAT3, TMPRSS2, PER3, NBEAL2, APC, MPDZ, DMXL1, RBM41, MYEF2, TMEM117, ATAD1, BRAP, PTPN14, MED13, ACAP2, NEK7, RBM39, MYO5B, ZNG1B, WDR59, RMP64, PLPP3, MDM4, UBE2Q2, MTMR3, CHD1, TRAF6, ZC3HAV1, LRRC40, ZNF638, VCL, SUPT3H, UBR1, GPR137B, ETNK1, MRTFA, MICAL2, ABCD3, KIAA1671, MKLN1, PARP8, MAPKAPK5, SLC25A37, ZZEF1, PUM1, DCDC2, SNX1, TRIM22, SLC35E3, PEX14, G2E3, TNFAIP2, CAMSAP2, ZNF483, FERMT2, NDUFA10, RASAL2, SPECC1, ANKRD6, VAV2, IL6ST, ABCA5, TRPM7, CEP112, RAD54L2, IRAK2, RINT1, C2CD5, SREBF2, WNK2, VPS54, FAM171A1, BRD9, ALCAM, NUP155, SCML1, TRIP12, SNTB2, POLG2, CAMKMT, ZBED4, GSK3B, MACF1, PPM1B, XPO4, PBX3, GPATCH2, SPPL3, NFATC2, CRY2, LRP1B, PITPNB, MRTFB, KAT6B, TAPT1, LYPLAL1, FAM168B, SCFD1, PRKCE, CSNK1D, NSUN7, CLN6, MTMR12, SMC5, PRRC2B, KDM1A, PGS1, MANBA, EEFSEC, SGMS2, ZNF587, CARMIL1, ADNP2, LIMD1, MAPK14, SNX25, PTPRG, PARP14, YAP1, RBM26, FPGT, RPS6KA3, HERC1, ANKLE2, RPS6KA5, TFDP2, TBP, SIPA1L1, MFSD8, FRY, SNRNP70, COBL, ZNF507, PML, DOCK6, ATP11A, CDIN1, MTFMT, WDR44, ZCCHC17, YLPM1, SHB, PITPNC1, OTUD5, CDK8, SH3PXD2B, ECPAS, PRKAA1, IMMP1L, MROH1, DNAJC16, RANBP3, PCCA, UBTD2, LIPH, DIP2B, SLMAP, ARID3B, KLHDC10, DHX32, HGS, WDR37, ATAD2B, MFSD6, PRIM2, DCAKD, ZDHHC13, JAZF1, SPRED2, MYH10, JMJD1C, RORA, SDK1, ITGB5, CSPP1, EYA3, RIGI, PSEN1, GATAD2A, SMAD4, DNAAF5, GCKR, ATP13A4, NRCAM, SMURF1, SPATS2, CDC27, TMX3, EPC1, PDE9A, CPSF6, KPNA1, DPYD, CCDC18, SRPK2, BTBD9, CSE1L, WDR33, MCF2L2, ATXN1, ZNG1A, IBTK, TTC13, SLC71A2, LRP8, MRE11, KDM3B, TTF2, CUL5, MAP3K9, POC5, ANK3, ZNF432, ST3GAL6, FANCL, ELK4, GSTCD, MTR, PPFIBP1, NCK2, TYW1, RNF13, ATG13, GTF2IRD1, CDS1, SRPK1, HEATR5B, APPBP2, MAP2K1, MON2, SHLD2, ECHDC2, SECISBP2L, SNIP1, PDS5A, AGFG1, USP54, WDR41, RALGAPB, HIPK2, FAN1, RNPC3, CAAP1, RNF130, TTC21B, PKP2, ARHGEF38, SGPL1, EFCAB14, YIPF4, RREB1, BTRC, MAP2K7, LRRFIP1, ZNF277, CADM1, PIGG, STXBP4, CLCN6, HPS4, ESCO1, CMTM4, LYN, HIVEP2, TCERG1, AGTPBP1, PALS1, CCDC12, CTTN, ARHGAP26, BIN3, UVSSA, TC2N, NEK1, SLC25A17, LRPPRC, KDM4A, ZNRF2, PLEKHM3, DNAH14, WDFY1, UGGT1, SFI1, UBE2H, MCCC1, MMS19, FSD1L, NUP188, PRRG1, EPB41L4A, STAM, CLMN, ITSN2, PARD3, TRIM38, NUMB, PCSK5, NUP98, TBC1D4, SMAD1, LRCH1, FOXP1, AGO2, SLC25A16, ZNF652, NKTR, USP15, PIAS1, SMARCAD1, SRSF10, WWOX, CDK14, BRAF, ORC5, TNRC6A, SOX6, IPO8, RAB2B, PLEKHA8, MIS18BP1, FBXO9, TNPO3, C1orf159, ASXL1, TEP1, AKNAD1, EXOC3, ARFGEF2, EXOC1, VWA8, SCMH1, VPS13B, RYK, NDFIP2, TAF2, FAAH2, RPRD1A, DCUN1D2, ABCC4, LRRFIP2, VPS39, ZNF506, TIAM2, POLR3E, NPC1, BLTP3B, PDGFC, ADPGK, SYNJ2, CHKA, ANKRD28, SH3RF1, RNF149, TBC1D22B, UBAP1, ZXDC, PHF21A, MTERF4, REPS1, CDC42SE2, DOP1A, FLRT2, GPALPP1, MACROH2A1, ETV6, KLHL2, ZHX2, ZNF782, GPR107, PHF12, RARS2, ARNT, ARK2N, MMAA, SLC45A4, ARAP2, ERICH1, CRIM1, MAN1A2, TTLL5, PHC3, UEVLD, PTPN9, C2CD3, PPM1A, CEP135, MEIS1, PSD3, PSMD5, ALS2CL, RALGAPA1, GIGYF1, PLAGL1, TMEM164, RTKN, MACC1, FNBP4, CTNND1, CACNA1D, URB1, ZNF75A, STRADA, ITCH, GIT2, ATP6V1H, KIF13A, PRDM2, RASA2, SLC28A3, PPP2R5C, DOCK1, SLCO3A1, MYO5A, CLIP1, DHX35, CFTR, PDGFD, MKNK1, CREBBP, SCAF8, TSPAN9, THUMPD2, CASK, TAF1B, MAP3K3, MYO1D, ZNF43, ELOVL7, ANKRD17, RAPGEF2, LHFPL2, DGCR2, ABI1, TNPO1, CEP83, ARHGAP8, DLG3, RALGPS2, AHCTF1, TET2, B4GALT5, GTF2IRD2B, MAP3K7, FGD4, RABGAP1L, RCL1, DCTN4, LCLAT1, CASD1, LMBR1, VOPP1, NPAS2, NAA35, CLCF1, OSBPL2, HDGFL3, SFSWAP, SERAC1, SEPSECS, RHOQ, CCDC50, STK40, SNED1, ZNF626, SUSD6, TANK, PLCG2, TMEM163, MICU2, CLASP1, NME7, TRIM56, ELOVL5, PTPN12, PPP2R3A, MARCHF7, NRP1, YY1AP1, TOR1AIP1, PITRM1, GGA2, PCNX2, BBS4, STAG1, STAM2, DGKH, DIAPH2, HNF1B, TLK2, PARP9, GRB10, NUP107, LAMB1, FMR1, HDAC7, SUGP2, KIF1B, RAP1GAP2, MTMR2, VMP1, ALPK1, WDR7, NSMCE2, ACYP2, GALNT18, ZNF100, YTHDC2, PDS5B, SMAD2, EEA1, KMT2C, GSTO2, AMBRA1, WWP1, ZFYVE27, FARSB, EEIG1, RDX, C9orf72, HDAC9, TVP23C, RRAGB, NUP35, ATOSA, WDR19, RPE, RAB6A, UIMC1, BCLAF3, SUPT6H, AOPEP, SCYL2, BAIAP2L1, LIMS1, ARHGAP5, SYNE1, MOSMO, SPG7, PPP1R12A, PDCD6IP, HLCS, GLA, CDC42BPB, ATP9A, NAALADL2, TPBG, CDC14A, SMPD4, CCDC57, EPS15, SEPTIN9, PROM1, FRAS1, FAM20B, VPS13D, AXIN1, ZNF586, BLTP1, SNX29, NECTIN4, TMEM65, ZNF529, SELENOO, PXN, ZNF75D, MSANTD2, ZFR, ZNF680, CMIP, TUBB6, IQCE, FRK, ZNRF3, RBM5, ZNF407, MAPK8IP3, RANBP10, ARL5B, GRIP1, ODF2L, DENND4A, FEZ2, AFG2A, FBXL18, BSDC1, NCOA5, NNT, FGD6, ZNF251, LARGE1, WDR6, ARHGEF12, DDX52, PTPN21, ETFDH, TTLL3, SEC23A, RBM47, UBE2E3, MGAT5, UBE3D, RPRD1B, ATG7, ARHGAP12, MAML2, CCNT2, UBE2E1, VPS53, AUTS2, CCDC93, RNASEH2B, FMN1, ADK, WDFY3, TJP1, RLIM, ATG10, HMGXB3, CHD9, DMXL2, HNRNPL, ABTB2, PKHD1, SIK3, ZNF430, EXOC6, BICC1, DCBLD2, PNPLA8, NRIP1, PTPN4, ARMC8, AP3B1, KANK1, CEP192, SCAPER, NT5DC1, DROSHA, ATXN2L, RABGAP1, ELAC2, RAB40C, GNA12, SESTD1, ZBTB40, METTL15, STAU2, ELL, AAGAB, GTF2IRD2, DOCK9, NSMAF, ATP9B, THOC2, PTEN, VPS13A, GOLGA4, ZFHX3, ZDHHC21, ABHD3, CCDC146, SLC35F5, ELMOD3, SLC15A4, RANBP17, DYRK1A, GSAP, ERCC6L2, BMP2K, PRH1, CEP70, PPP1R13B, UNK, TAF1, SLC25A13, ATP13A3, KANSL2, EPG5, CAPZA1, RIPK2, PHIP, CNOT6L, AQR, GCLM, TMEM39A, RNF34, MADD, PARD3B, ANKRD10, ARHGAP32, CNOT9, WAC, RUFY3, ANKRD44, ARHGAP21, ZC2HC1A, BLTP3A, UCKL1, VAC14, NR6A1, SMURF2, INTS12, DYNC2H1, SHOC2, BACH1, TTC17, PARG, EPB41, NUP85, SENP6, ZNF700, WWC1, SPATA6, MED27, EFR3A, IFT81, RUBCN, CTIF, PPP1R9A, HNRNPLL, NCOA3, TRAPPC10, ATXN3, STAT1, BCAS3, MARK4, MAP2, PPA2, AFAP1, ORC4, ARL13B, TOP2B, RAPGEF5, PHF8, FBXO34, RFFL, HMG20A, ZFC3H1, PILRB, TENT4A, PRKACB, SFPQ, CUL3, PLAA, PHKB, DNM1L, NUP58, SENP5, ZNF91, CHD8, PRMT3, DLGAP4, MECP2, PHTF2, ANKHD1, CEMIP2, CDKAL1, SYK, AACS, KLHL20, CCNL1, STARD13, ALMS1, TOGARAM1, ATG2B, KANSL3, WDSUB1, SACK1B, R3HDM1, PHF11, USP47, ARHGEF40, ARHGAP27, MAP3K1, TRMT61B, PRKRIP1, ME1, WRN, TMEM63A, TMEM161B, FRS2, ZNF791, SCAMP1, ATP11B, PKN2, ZNF410, KIF13B, BTBD7, MYO1B, TCP11L1, DBT, UBE2K, GPHN, BMPR1A, SENP1, INO80D, SS18, MAML3, INPP4A, DCP1A, PPIP5K2, MYO9B, RNF24, NUP42, SLC9A8, DHX57, ARMH4, OSGEP, PPP4R3B, FNIP1, ABL2, TRIT1, CYTH1, RPS6KC1, SLC41A2, PPARD, SLC25A46, TBC1D8, RPS6KB1, PTPRM, ENAH, ITGAV, DNMBP, SHTN1, ZNF195, ANKIB1, AKAP10, CKAP5, USP33, TEX10, PRPF39, DHX15, KLHL5, ANKRD36, SDCCAG8, AKAP13, COX10, SCLT1, NAA15, SMG6, EPS15L1, TRAK1, VPS8, MACO1, DOCK5, SEC22C, NOM1, ZNF445, DNMT3A, ZFYVE16, GOLGB1, BCAR3, NRF1, BARX2, EEPD1, FAM219A, INTS9, SOS2, PPP5C, C1RL, FNBP1, MTF2, SELENOI, PRAG1, RAPH1, SHANK2, ANKRD13D, SLC38A6, ZFAND6, SMAD3, ZBTB20, WWC2, SVIL, LRRC49, FNTB, SUCLA2, PSME4, RNF121, ZMYND8, TMEM140, BTAF1, PUM2, POT1, MTERF1, TTI1, CHD7, RC3H1, AFF1, DLG5, ATF2, RIC1, CTPS2, IREB2, SUPT20H, MED23, CEP95, CCAR2, NUDCD3, NUP205, DNAJB14, COG7, MED13L, ZER1, TUT7, RPRD2, PAWR, EWSR1, HK1, TJAP1, IP6K1, SPG11, IGF2R, TBC1D14, SP3, CABIN1, TRAPPC13, MYO19, SEL1L3, CELF1, CDK12, LUC7L2, FBXO28, PCNX1, RBM33, GDAP2, MAN2C1, ADAM10, LAMC2, LPIN1, TNKS2, KLHL36, PELI2, SCFD2, USP25, NSUN3, PACSIN2, CRYBG1, ZBTB43, NIPAL1, EP300, MCM3AP, ABI2, HYCC2, PIAS2, SF1, FTO, TENT2, KIAA1217, CDC42BPA, CAMSAP1, ZNF718, MBD2, NSUN2, ZNF708, ANAPC4, PPP4R4, PARN, FBXW2, RANBP9, RC3H2, INO80, PRKD3, EFTUD2, PKP4, EHBP1, FRMD6, CEP295, ZNF655, ULK4, CPSF7, LCOR, TPST1, WDFY2, NLGN4Y, CUEDC1, KATNIP, WWP2, PRKAA2, PTK2B, NCOA1, YAF2, WAPL, SPSB1, RCOR1, PHF20L1, TRRAP, RASGRP3, SENP7, UBE3C, COG1, SNX24, NBAS, SLC4A4, ZNF26, XPR1, ZNF827, ILKAP, IGF2BP2, SNX14, DOT1L, NCOA2, IPMK, RNGTT, SPRED1, DHX36, DDHD1, ZNF37A, ERCC3, LMTK2, SLC37A3, NCBP1, PRKD1, LRRK1, STK39, QRSL1, UTY, RANBP2, OLA1, LNX1, UQCC1, E2F3, ATF6, SLC19A2, EPC2, UBAC2, MOGS, TAMM41, DNAJC17, MINDY3, RGS17, TNS3, PHKG2, STXBP5, ERCC8, UBR5, TBC1D12, ANKRD12, TUT4, FCHSD2, PLEKHA1, NUBPL, SLC25A26, PATJ, C9orf85, ITPR2, SND1, LNPK, CORO7, TOM1, ERCC6, SYNE2, RPAP2, UVRAG, NPHP3, GAK, GALNT12, ADAM17, LTO1, TRAPPC9, TBL1XR1, QRICH1, GLE1, PTPN3, TRAPPC11, AUH, EIF4G3, TANC1, RAPGEF6, FBXL17, NOTCH2, ZNF800, REXO1, TLK1, CEP170, RHBDF2, THSD4, SPECC1L, REV1, MRPS27, SHPRH, ZNFX1, PPP3R1, TANGO2, TMEM41B, PSD4, DHX9, SLC37A1, NUP153, ARGLU1, IDE, ATXN2, SCD5, TOPBP1, BRWD3, RSRC1, PCID2, VRK2, RAB12, NSUN4, CAMK1D, TRIO, SECISBP2, XPO6, KIDINS220, UBE3A, ABL1, RUFY2, ZFYVE26, DENND1B, ZNF44, CNOT4, CLASRP, EIPR1, NFKB1, PSMD1, CBLB, FAM117B, MAX, EP400, CHFR, POLK, CYRIB, CD44, UACA, PIK3CA, PIK3CB, RBL2, NECTIN3, FBXO38, MAP2K5, CCNL2, ZSWIM6, ZNF254, NCKAP1, TTL, EPHB2, ANKRD27, LARS2, DUOX2, SWAP70, MIPEP, MAD1L1, SETD4, FRYL, ADGRG6, ABCC3, EIF4ENIF1, EXOSC10, SAMD8, SLC30A9, GAN, MTA3, CHD6, LRIG2, BNIP2, DENND2C, TRAPPC8, AGO1, MEF2A, MSRA, ARID4B, ZNF721, STRN, CMTM7, COG5, PIP5K1C, MIOS, AFDN, INVS, IL17RA, TBL1X, ITGB6, CCDC14, KDM4C, HPCAL1, XPNPEP1, ATR, ARIH1, ACACA, FBXL2, ELF2, RAB3GAP2, ZNF609, CYFIP1, TSTD2, SLC35A3, WTAP, HIPK3, PUDP, TMEM168, ZNF141, TET3, CDK5RAP2, ZMIZ1, ARHGAP44, TAOK1, TOP3A, TMLHE, EXT1, RIC3, RNF38, TBC1D22A, UBA6, CWF19L1, LIN54, SLC49A4, KLHDC4, KMT2D, FOXK2, STK3, PPHLN1, NT5C2, PPP3CC, MIER1, FBXO31, ZNG1E, PLSCR1, DIAPH1, ZNF451, SLC25A51, MTMR6, GAB2, TBC1D1, ASH1L, CSNK2A2, GNAQ, ZNF138, KPNA5, KDM6A, MED15, CPM, DPP8, COG3, KCMF1, PIEZO1, RELCH, MARCHF6, BTD, ELL2, KDM7A, ZNF267, USP24, UBXN2B, FRMD4B, PHF3, SLC30A7, TRAF3, CYLD, CTTNBP2NL, MSI2, GABPB1, FAM13B, ANAPC1, ATXN7L1, DCLRE1C, DTNBP1, USP10, NSD2, ZNF814, NEDD1, GLS, SETBP1, NPIPB5, EPB41L5, LANCL2, IL1R1, GPATCH8, FNDC3A, SMYD3, STK33, NDEL1, ESRRG, RAPGEF1, MYRF, RMC1, CNOT2, SNX13, CDK11A, TRA2A, TUBGCP3, PROSER1, ZNF124, DIS3L2, FANK1, SNX4, CCSER2, TMEM181, SRSF4, ANKFY1, MLLT10, TASOR2, ZNF398, BACH2, GLMN, USPL1, RNF169, HMBOX1, GFM2, UBE4B, HERC2, NRDE2, RAI1, EXOC2, TJP2, ULK1, PCBD2, PRKCH, MYO6, PARP12, USP46, SLC36A4, RHOBTB3, CCAR1, H6PD, DEPDC5, ERBIN, UBP1, CENPC, FOXJ3, SLC12A6, STK38L, GCLC, SPAG1, EHMT1, PIK3C2A, RAB3GAP1, ZFAND4, MYO1E, RUSC2, BIRC6, MED14, RNF19A, STOX2, ANKUB1, TMEM51, TANGO6, NBPF12, MAP2K4, SLC25A36, NCOR1, TCF12, KCTD3, MTRR, NLK, PLPP1, DAB2, APPL2, CRAMP1, FCHO2, MYSM1, CNOT10, NPEPPS, TULP3, XKR6, ARMC9, MMS22L, NUP214, PTAR1, GGA3, MAN2A1, FAM120B, CCDC91, ZRANB3, CMTM8, CDK17, RAP1B, CUL4A, MTMR1, THOC1, PTPRS, AGO4, TTC28, ARMH3, COMMD10, MYO10, SACM1L, ALKBH1, ACER3, ACVR1B, FAR1, LEMD3, TMEM165, LIMK2, UBR4, DRC4, PBX1, CAPN7, MICU3, ZNF3, RNF213, PARP4, UHRF2, ZNF431, PTBP2, BPTF, NEDD4L, CENATAC, RABL3, ZC3H12C, ZNF823, DOCK7, LRATD2, SLC35F3, SORBS2, TENT5A, SIK2, ICE1, MAP3K14, SLC12A2, FNIP2, OGA, L3MBTL4, ZNF148, CMTR1, ZNF512, SEH1L, ANKMY1, ENTPD4, TMCC1, SHC1, RELL1, UGGT2, LIG3, SGPP1, ACSL4, CSTF3, LRIG1, CDK18, ARID4A, HTT, ANO6, MBD1, APOOL, MCTP2, NUP88, SRSF11, PITPNA, CFLAR, ENOSF1, CTNND2, DST, NBPF11, ENTREP2, SLC38A1, ZMYM4, USP9Y, PRKCZ, VPS50, SLC7A11, BAZ2B, UBE2G2, ZFYVE9, MYO5C, MID1, SP140L, ZNF69, ZC3H14, SH3PXD2A, ARID2, RASA1, MFN1, RAP1GDS1, BTBD10, MTA1, ERC1, ZDHHC17, ERAP1, SEC24B, NFXL1, USP3, RPGR, SPIRE1, SPATA6L, RBM25, PI4K2B, SIN3A, TBCD, DDHD2, SUZ12, SIAH1, TRIQK, CLIP4, GAPVD1, MINK1, ST7, HIPK1, KCNQ1, CDR2, SFMBT1, CDS2, ZNF33A, ZNF326, ARHGEF11, PHTF1, TRPC4AP, BEND7, SNX9, VTI1A, ASB3, ABCC1, PI4KA, CRYBG3, GNPAT, TPGS2, OSMR, SMARCC1, HIRA, EVA1C, STRBP, ZNF224, SAMD4A, FBXW7, PCGF3, BBX, EML4, PKD2, RALGPS1, NDUFAF7, PHLPP1, PPP6R2, DTNA, NAMPT, OGT, TRIM33, NAA50, FBXW4, ORC2, CRTC3, ABCB7, WDPCP, THSD7A, FANCC, IQCK, GLIS3, KRABD5, TUSC3, LENG8, CPLANE1, ALS2, ZNF516, TTC8, B3GALNT2, IL15, SCAF4, ZNF644, TBC1D32, RALGAPA2, HDX, FBRSL1, MAST4, NIPBL, LUC7L, JAG1, TRAPPC12, MTMR10, IFT74, CDKL5, HGSNAT, GARRE1, UBR2, DDX31, TNFRSF10B, AP3M1, TASP1, LPGAT1, CLASP2, IL6R, PLCL2, ATE1, ANKS3, ZNF621, FHIP1A, RNF216, GLG1, SLC9A7, ZNF682, RAF1, COBLL1, DTNB, ZNF875, NAA16, NAA30, ST3GAL1, MCPH1, OSBPL9, SETD7, GATAD2B, ARL17A, JAK2, VSIG10, SNRK, INPP4B, LRP6, VPS35L, MSH3, B3GNT5, USP31, ZNF587B, RNF111, FZD6, KLHL42, SUN1, PLEKHG3, PPFIA1, BTBD1, RAB28, SETDB1, RGS12, STRN3, KLC1, PNPT1, VPS37B, PLEKHA2, MTHFD1L, XRCC4, ATP6V0A2, ZNF292, AP4E1, CAB39L, KLHL29, NPNT, SPATA13, TDRD7, CHCHD3, CTDSPL, ARHGAP10, PAK4, CLEC16A, TULP4, PTK2, SLC4A7, APAF1, CNST, TMEM87B, KHDRBS3, TSHZ2, CREB5, HELZ, ZYG11B, PAN3, MGRN1, LRCH4, LRMDA, RAB11FIP3, ZNF518A, LPP, CRY1, GBE1, DENND4C, ASPH, USP12, ACVR2A, ZFAND3, ZNF208, DERA, MICAL3, POLR2J3, GGA1, GAREM1, PDIA5, ASAP1, RPTOR, PAPSS1, NCOA6, VRK1, KDM4B, CNTRL, TNFRSF10D, PTPRJ, TNFRSF11A, NUP133, SLC38A9, ARHGEF7, TRMU, TYW5, WASHC1, DPH6, AKAP8, INPP5A, PIKFYVE, ZNF736, HERC3, CATSPERB, REV3L, IVD, CHD2, POLR3B, MARCHF8, SYNJ1, SPAG9, SYTL4, HECTD4, RTTN, FUBP3, GNE, FAM110B, MTHFD2L, FAF1, CUL1, GTF2F2, ZMYM2, CORO1C, IFNAR2, TUBGCP5, CYP3A5, SETD5, VEZT, MARK3, RIPK1, ARHGAP29, TBCEL, CNOT11, OAF, DLST, EPB41L2, NUP93, SGMS1, DIP2C, TTC39C, AP3S2, DSTYK, PLEKHM1, CTNNBIP1, WASHC5, SETD2, NR2C1, MAPKBP1, LRBA, TDRD3, DNAAF9, HOMER2, PIK3R4, SMG1, MRRF, ACBD6, LAMC1, NACC2, ANKRD13C, ATP2C1, PPP4R1, LYRM4, PPWD1, CDC73, OPA1, PIGN, PRKN, PDE8A, SCLY, LEMD2, TTLL7, ZDHHC20, BCR, TRAF3IP2, SAMTOR, DPY19L1, STYX, ALDH1A2, NOL10, XRN1, POU2F1, GOLGA8B, FARP1, FAM135A, PREP, MAP4K4, PRDM5, WDR26, LNPEP, DENND2B, CPEB2, CTBP2, DGKD, HELQ, NPLOC4, ZNF709, SENP2, AREL1, SLC20A2, TACC2, ARFGEF1, NCEH1, MAPK8, AFF4, ATL2, CSTPP1, NAV3, CTNNB1, MDC1, AP5M1, DLG1, WDR20, MIB1, TMEM33, CCNT1, OVOL2, STX18, ODR4, MPRIP, PICALM, POLR1A, ARHGAP17, TCHP, KIAA0319L, GSR, MARK1, POLA1, ZNF197, TSC22D2, MALT1, NEMF, ESRP1, BICD1, PDE10A, ANGEL2, HDAC8, TNPO2, KDM5A, IPO9, PRDM16, PTPN2, USP53, STK10, GPATCH2L, SAP130, ZCCHC2, ZNF493, AP5Z1, RAB11FIP2, EXT2, RERE, RBFOX2, RBPMS, KIFAP3, ADGRA3, MIDEAS, YEATS2, MAU2, ATRN, ZW10, SREK1, ARID1B, RIF1, SBF2, HNRNPH1, SUPV3L1, KLHL22, WIPI1, NVL, KIN, SH3D19, GALNT2, FAM91A1, DICER1, TRA2B, MNAT1, GSE1, NHLRC2, UBR3, CCNK, SEC24D, EPN2, CEPT1, RFX7, RB1CC1, ADNP, DCAF5, FBXL5, CERS5, TBK1, TRIM26, ADAR, NR2C2, ZSWIM4, ADAMTS9, IL4R, ATRX, CAMK2G, TMEM131, COA1, IPO11, RICTOR, DENND5A
